Paper: PMC13633874
Gene lists read by software from the paper's tables and supplementary files (Rummagene). Names were converted to human gene symbols, whatever the organism studied; row order is not kept.

Column: mmc1.docx-0-Symbol
Genes (12): ARID2, BMP4, CAMP, CCND1, CYP24A1, CYP27A1, CYP27B1, CYP2R1, GAPDH, VDR, WNT5A, WNT6
